Source: Rummagene, which extracts columns of genes from supplementary tables. Genes are given as human symbols even where the study used another organism, and not in the table's order.

Genes (12): BCL2 CYCS E2F3 MCL1 MFN2 MYC RNF115 SENP1 SLC1A5 SLC6A4 SLC7A11 TMOD3
Column: biomedicines-12-01050.nxml-Table_3-Validated_Target_Genes; biomedicines-12-01050.nxml-Table_4-Abbreviation

Paper: PMC11118114
